Source: Rummagene, which extracts columns of genes from supplementary tables. Genes are given as human symbols even where the study used another organism, and not in the table's order.

Genes (24): AMPD2 CEACAM3 CLN5 CREB3L1 CSNK2B DLK2 FURIN IL15RA ITGA6 MSR1 NEGR1 P3H1 PCDHGA10 PDCL2 POLI PTPRS RGS4 RPA2 SAT2 SCN3B SELENOW TIMM8A TRAPPC5 UTS2R
Column: cancers-16-02740.nxml-Table_2-Entrez_Gene_Symbol

Paper: PMC11311306
